Gene lists read by software from the paper's tables and supplementary files (Rummagene). Names were converted to human gene symbols, whatever the organism studied; row order is not kept.

Genes (20): OASL MMP3 AIM2 KRT4 CXCL10 MMP12 MMP10 PTHLH MMP9 TYMP FOXA1 MCC CRISP3 ISG15 MMP1 RSAD2 LAMC2 MMP13 POSTN IFI6
Column: 40001_2024_Article_1998.nxml-Table_3-Catalog

Genes (20): MMP1 KRT4 CRISP3 SPP1 IFI6 RSAD2 CXCL10 AIM2 POSTN OASL MMP12 MMP13 TYMP LAMC2 FOXA1 PTHLH ISG15 MMP10 MMP9 MMP3
Column: 40001_2024_Article_1998.nxml-Table_3-Rank_methods_in_cytoHubba

Genes (19): RSAD2 PTHLH KRT4 AIM2 MMP13 SPP1 ISG15 MMP12 FOXA1 MMP1 MMP9 TYMP MMP10 CRISP3 MMP3 IFI6 LAMC2 POSTN OASL
Column: 40001_2024_Article_1998.nxml-Table_3-Unnamed_2

Genes (19): MMP12 FOXA1 KRT4 CXCL10 POSTN LAMC2 ISG15 MMP1 MMP9 RSAD2 OASL TYMP MMP10 AIM2 MMP3 IFI6 PTHLH MMP13 CRISP3
Column: 40001_2024_Article_1998.nxml-Table_3-Unnamed_3

Paper: PMC11337857
